Paper: PMC12789584
Source: Rummagene, which extracts columns of genes from supplementary tables. Genes are given as human symbols even where the study used another organism, and not in the table's order.

Column: 41467_2025_67047_MOESM1_ESM.pdf-6-HFM1_BRCA2_TDG
Genes (28): TP53 RPL10 LIG3 MSH3 RAD54L2 RBM10 SOX9 TGIF1 BRCA1 TRPS1 MLH1 RUNX1 MSH6 RGMB WRN RFX5 TCF12 POLE SMAD3 POLD1 SMAD4 SMAD2 TAP2 NEIL3 TBP POLD3 SREK1IP1 TCF7L2

Column: 41467_2025_67047_MOESM1_ESM.pdf-6-NTHL1_MSH6_MSH3
Genes (21): BLM MSH2 TGFBR2 APLF XRCC3 SETD5 NEIL1 MLH3 TOP3A PPP4R1 POLD4 RPS16 TOP3B RECQL5 POLD3 RAD52 HFM1 WASHC2C TDP1 RAD51D POLE2

Column: 41467_2025_67047_MOESM1_ESM.pdf-6-NTHL1MSH6MSH3
Genes (25): POLD4 POLD3 APLF POLL TDP1 TOP3A HFM1 WASHC2C TGFBR2 PPP4R1 LIG3 XRCC3 MUTYH RAD52 MSH2 RAD54L BLM RAD51D PPP4R3A RPS16 WRN RECQL SETD5 MLH3 POLE2

Column: 41467_2025_67047_MOESM1_ESM.pdf-7-FOXP2
Genes (26): AKT1 ELF3 ERBB2 ERBB3 GNAS CYP7B1 CDH1 ATM FBXW7 FLCN BCOR ARID1A B2M CTNNB1 DUSP16 ACVR2A BRAF BCL9L CSF3 ARID2 BAX ARHGAP5 PIK3CA ZNRF3 AXIN2 ARID1B

Column: 41467_2025_67047_MOESM1_ESM.pdf-7-NRAS
Genes (31): PIGW TCF12 ATM KRAS SLC12A2 APC CDKN2A SIN3A ARID1B CD58 BRAF CYB561A3 FUS RPL22 TYRO3 SMAD4 AKT1 TBP BCL9L ELF3 ARID2 B2M ARID1A NANOGP8 CDKN1B CTNND1 DUSP16 MBD6 TP53 TGIF1 MIDEAS

Column: 41467_2025_67047_MOESM1_ESM.pdf-7-NRAS_1
Genes (33): MIDEAS TYRO3 NANOGP8 B2M CTNND1 APC ARID1A CDKN1B TCF12 CYB561A3 ARID2 PIGW CDKN2A TBP MBD6 BRAF SMAD3 KRAS ARID1B ELF3 TGIF1 DUSP16 RPL22 FLCN FUS MAP2K4 ATM CD58 AKT1 SLC12A2 SIN3A BCL9L SMAD4

Column: 41467_2025_67047_MOESM3_ESM.xlsx-19-Supplementary_Data_19_Comparisons_of_host_gene_expressions_between_High_and_Low_MRS-T_subgroups_in_tumor_tissues
Genes (11): CSF3 IL1A CSF2 CXCL8 IL1B CCL20 CCL3 IL6 PTX3 CCL4 ICAM1
